Paper: PMC12199199
Gene lists read by software from the paper's tables and supplementary files (Rummagene). Names were converted to human gene symbols, whatever the organism studied; row order is not kept.

Column: main.nxml-Table_1-ENSEMBL_ID; main.nxml-Table_1-Gene_ID
Genes (7): ACTB, BEST1, GAPDH, FN1, TMSB4X, FTL, VIM

Column: main.nxml-Table_2-Target_gene
Genes (6): ACTB, TMSB4X, FTL, VIM, GAPDH, RAB13
